Paper: PMC3462813
Gene lists read by software from the paper's tables and supplementary files (Rummagene). Names were converted to human gene symbols, whatever the organism studied; row order is not kept.

Column: v1.xml-Table_4-Gene_ID
Genes (11): ADGRG3, ENO2, MANEAL, MEIS2, NTHL1, PFKFB2, PPM1H, SIPA1L3, SLC36A4, THOP1, VDAC3
